Gene lists read by software from the paper's tables and supplementary files (Rummagene). Names were converted to human gene symbols, whatever the organism studied; row order is not kept.

Genes (41): DENND2D CYP2E1 PTPRN LRP11 ST18 LBP SCPEP1 GDPD3 MASP2 H4C12 GABRA3 ITGA1 TPM3 CHGB GRIA2 EAPP NFU1 LY96 SLC37A1 UNC80 RETSAT TSPAN6 CTSH RPL3 RIMBP2 RUNDC3A DECR2 GPX8 RTP4 CFD RAB6B PCSK2 PTTG1 SCG5 IFIH1 PCSK1N APLP1 STK32A MID1 LAPTM5 DISP2
Column: 12864_2021_Article_7495.nxml--Gene_symbol
Caption: expression common to both the pancreas and adrenal endocrine tissues, as shown in Table **4**  Common strain specific DEGs in adrenal and pancreasUpregulated genes in KK/HlJ mice compared to C57BL/6 J miceMelaSnord53GDPD3Abhd1RETSATSLC37A1PTPRNCHGBLBPPCSK2MASP2STK32ATPM3NntDISP2UNC80RPL3SCG5GRIA2RIMBP2ST18PCSK1NAPLP1RUNDC3ALRP11BC023719BC018473LOC1008617381700020D05RikGm3264Gm9855Gm3383Upregulated genes in C57BL/6 J mice compared to KK/HlJ miceIgkv10–96H2-T22HIST1H4KGABRA3RAB6BHIST1H2BCCFDCYP2E1LY96TracTcrg-C2MndaIfna4PTTG1IRGM2LAPTM5HIST1H4MAdigITGA1MID1RTP4NFU1GPX8CTSHDECR2IFIH1EAPPDENND2DTSPAN6SCPEP19930111J21Rik2Gm384634930481A15Rik2610507I01Rik5830417I10RikGm20236

Paper: PMC7953684
